Paper: PMC6524765
Source: Rummagene, which extracts columns of genes from supplementary tables. Genes are given as human symbols even where the study used another organism, and not in the table's order.

Column: v1.xml-Table_1-Gene
Genes (44): AFG3L2, ANO10, APOB, APTX, ARSA, ATM, ATP1A3, ATP7B, CACNA1A, CACNA1G, CLN8, COQ8A, CSTB, ELOVL4, ERCC6, GALC, HEPACAM, INPP5E, ITPR1, KCNA1, KCNC3, KIF1A, KIF7, MECP2, NF1, NIPA1, PDYN, PLA2G6, POLG, POMGNT2, PRKCG, RARS2, SACS, SLC52A2, SOD1, SPG7, SPTAN1, SPTBN2, STUB1, SYNE1, TGM6, TMEM240, TTC19, UBE3A
